Gene lists read by software from the paper's tables and supplementary files (Rummagene). Names were converted to human gene symbols, whatever the organism studied; row order is not kept.

Genes (964): RRP7A, PKN1, MYBBP1A, NMT2, CRKL, HNRNPD, TAB2, EEA1, FOXO1, SNX16, EP400, MAP2K4, SREBF2, BTBD3, RHOBTB3, OGFR, DR1, RIDA, PHF20, BMI1, RAP1GDS1, LOXL2, CEP135, RABGAP1, HNRNPA0, SHROOM2, SLC25A1, AXL, RRP15, BRD4, PLK4, STAM, TLE1, FZR1, NOS3, HNRNPH3, MIA2, GAS2L1, KCNMA1, CD47, STEAP3, NGLY1, SLC4A7, ST3GAL6, CENPB, DLG4, NFYB, FKBP1A, HPS4, GATAD2A, AK3, CDK17, IQGAP1, NFS1, ZFYVE21, GOSR1, RAPGEF6, MECP2, CTSB, MTMR1, NXT2, PIK3R1, DPYSL3, ENTR1, UBN1, HSPA4L, SLC30A9, ANXA4, PXN, STC1, DMPK, FXR1, POLR3G, KPNB1, SHCBP1, VAMP2, ASPH, CLEC11A, ADCY9, DUSP4, ARID1A, CTSZ, CUL4B, PPFIBP1, PAK2, CASP8, IFT27, SLC2A14, NAP1L1, GCNT2, BRD1, IMPACT, CCND2, ATP2A2, NACA, PNMA2, SFPQ, NAV2, HNRNPH1, NUP98, SLC39A6, COQ2, IDH3A, LPIN2, ESF1, PROS1, RTF1, PSTPIP2, BAG2, CDH12, EIF1AY, PANK3, SLC9A6, SRC, CALR, TMEM97, CNTNAP1, CDC6, PPP1R11, ACAT2, PTPN12, RNGTT, TM4SF1, NDP, WBP2, TBL1X, PPP1R10, OPA1, AZIN1, AMFR, MCM9, LRRC1, SDC1, CENPN, HSPA1A, RIOK3, BMAL2, BCL2L1, AKAP11, LAMA5, BAZ1B, GPHN, PAXIP1, WWP1, SGMS1, CCSER2, NSMAF, FOSL1, HACL2, TOR1AIP1, DONSON, ADGRL2, RNF138, SYNJ1, DLAT, ZFR, LYN, FASN, RBM25, TDP1, RAC2, FARP1, RBM8A, KLC2, SMAD1, RBCK1, EML1, DESI2, PCYT1A, AP1S1, CDC25B, GNE, RAD21, B3GALNT1, KLC1, FMR1, QRSL1, CEP350, MPHOSPH9, MFN1, BCHE, ADISSP, MT1F, IL6ST, ANKRD17, PTPN1, WIPF2, GM2A, ARFGEF2, PI4KA, BTBD2, ILF3, GPD2, ATG5, RAD51D, EIF3J, YWHAE, SMC2, CDC7, ZCCHC2, FANCG, MFF, MIS18A, DNAJC6, ATP6V0E2, SRPRA, REV3L, SEC16A, UBE3B, PPID, GPR37, G3BP1, SAP30, BOP1, SPRY4, GGCX, ATR, SPHK1, LMNB2, HSPG2, CELF1, LSM5, ZNF117, RDX, MOCS2, FKBP4, MACF1, ZDHHC13, GGA2, RAB40B, ABI1, SMC3, TOP2A, CBS, CYB5A, CETN3, SH3GLB2, CCND1, ARHGAP32, SPRED2, UBE2D1, RCHY1, SAMSN1, UBE2D2, RPS6KC1, PLAT, PSAT1, EI24, SFRP1, INSIG1, PDE4A, RNF6, PEPD, CRK, CAMK2G, IPO5, ADD3, LY96, CTDSPL, KDSR, DPAGT1, HMOX1, CDC42EP3, SRP72, SF3B1, SOAT1, TFEC, NR1D2, RDH14, ENO2, TTK, KIF11, G3BP2, CDCA8, HCLS1, COPS7A, LRRFIP1, CRYZ, FANCL, GSR, KLF6, AGO3, ELMO2, AADAC, MAP3K3, TAL1, IRF3, NNT, UBFD1, ZNF281, PLAUR, ENG, H2AZ2, PIGF, ITPR3, PRKAR2B, MTAP, ATP6V0A2, BTN3A2, SRRT, CEBPG, NUP160, ZFY, LINS1, MED14, HSF1, HMGCS1, TRRAP, LNPEP, GFPT1, MKNK2, MLLT10, ZEB1, DDX11, FOXF1, MAX, PLPP2, ACAD8, MANEA, DELE1, ZBTB18, RUBCN, RPL17, KRT15, ATP10D, SHC1, NF2, DYNLT3, SGPP1, HSPA4, HSPA9, AKAP10, UBP1, MBNL1, CLPTM1, IDS, ARHGDIA, STK26, PRKAR1A, EIF3B, KIF4A, HTATIP2, CCNE1, FAM193A, DVL3, HMG20A, MCM4, ITSN1, SPG7, COL13A1, NEK4, NECTIN3, ADAMTS9, TNFRSF25, RERE, WIPF1, RUFY3, UROD, LDLR, OGT, POLE3, ALDH4A1, MTDH, LRP8, DLD, CAPN15, NR2F1, KPNA6, GAA, SORD, KIF16B, SLC16A3, CAMKK2, SGK3, STC2, SMARCA2, U2AF2, CCDC6, FBXO5, TBL1XR1, LEPROTL1, PLCB1, PIGK, SLC2A3, ANPEP, MLLT3, RHBDF1, MMP1, APPL2, MCM10, DDX18, CALM3, FASTKD2, SF3A2, CEP83, CPD, SOCS4, ABCC4, MPDZ, RFC3, MAP4K5, GNAI3, USP33, ATP6V1C1, FAM13A, ADCY7, MLXIP, TWF1, MOB1A, CCNA1, SMAD2, GJA1, SRSF10, RIGI, RAPGEFL1, RAB5C, FRYL, ME2, RASA2, ARF6, DUSP5, PTPN22, DIRAS3, UBR5, MGRN1, HK2, SPATS2, GPRC5A, RAB21, PNN, UBE2L3, SYT1, ZMAT3, POLM, PRRX1, RDH11, AGL, PLCL1, SAXO6, RAB38, PKM, LMAN1, DDX10, MTSS1, WSB1, TRIM33, POPDC3, PPP2R5D, CSAD, XRCC4, APBB2, AGTPBP1, BST2, BICD2, OIP5, DHCR24, MAN1A1, SUPT6H, HPSE, CKS1B, OXR1, AGPS, ZFP36L1, CDC42EP1, NSD2, PDE3A, SLF2, GLTP, DAZAP2, KDR, SLC24A1, DCTN1, NUP62, KDM4C, FOXN3, MAPKAPK3, SLC25A37, CDC42BPB, PURA, TFAM, NMU, TAF4, GORASP1, ERO1A, UTRN, REV1, CHORDC1, CUL3, HS2ST1, ZNF45, FANCA, DARS1, CENPI, POLA1, STRN4, ACTN4, RTCA, USP9Y, MYO1B, NR1H2, SCD, SKAP2, SLC6A6, MRPS6, ROBO1, MED24, GABBR2, BUB3, TERF1, ITGA4, ECT2, PHTF2, RCBTB1, NRIP3, ZBTB35, MARCKS, MID1IP1, KAT6A, KRT19, ELOVL6, RRAS2, STK25, RANBP3, CLN5, GTF2E2, USP8, ERAP2, SLC6A15, PSME4, TRIM14, TRIM28, MTA1, CANT1, MTCL1, HNRNPU, MME, PPAT, NEXN, DAZAP1, MSH5, PTPRD, SMAD4, TAF6, SERPINB2, PTEN, ENAH, ELF2, NAB1, LIMK2, PDHA1, EPS15L1, VEGFA, THRAP3, NPRL3, RALGAPA1, PSME3, MBNL2, DNAJB6, PHTF1, SERPIND1, MAPK13, ETS2, HOXB7, UNC50, PRG2, USP18, DOK5, TRIO, WAC, NCOA2, NUDT11, POLR3B, NETO2, MICB, KITLG, ME1, BRD7, TSFM, KNTC1, PRKX, CCND3, GMDS, ITGB3, CHUK, UCKL1, XPOT, CASC3, HDDC2, CHST1, SRM, FOSL2, KDM5A, QKI, AP5M1, MBTPS2, INPP5A, PRRG1, LYVE1, SS18, SLC23A2, LRP5, RBM10, PRUNE1, SLC25A12, CSRNP2, AMPD2, BCL2A1, SF1, SQLE, PXDN, SATB2, DDX3X, TAOK3, IVNS1ABP, MAFG, EPRS1, HMGN4, YES1, ZYX, WASHC4, TACC2, ARFGEF1, CHST7, NR5A2, POLR1G, SLC7A5, KCTD3, SOX18, PPIG, RAD23A, DKC1, PTPN9, GLDC, SNIP1, TCF7L2, FZD3, ZNF302, GNA13, PDE10A, MAP3K4, KPNA4, NID1, ABCC1, SKP2, LMNB1, ITPKB, FEM1C, MAPKAPK2, PEX10, PIN4, VCPKMT, CLIP2, PFKFB3, TTC3, RAB11FIP5, ZBTB1, TNS3, SCARB1, CSNK1A1, HIPK2, TBCD, NUP50, TAF9B, DCTD, PLEC, HOXA5, RSF1, GATD3, ATAD2, EIF2S1, MYCBP, UBE2V1, DESI1, NUP205, CHEK1, MAP2K5, GRINA, TP53, INSIG2, MCL1, ALDH1A2, CARM1, TPP1, PRC1, NET1, POMZP3, NOAZFP, TMPO, PDS5B, LSS, AREL1, PKP4, GLRB, NAGA, CSNK2A1, PRKCI, SLC29A1, PAFAH1B1, HMGA1, PPP5C, ATP2B4, NCOR2, KIF15, B4GALT6, PKIA, PALS1, GCLC, GRB14, UBE2V2, PLXNA3, MKRN1, VARS2, ORC2, PPP2R5C, HOXA1, CTPS2, PMS1, RNF14, MRPS2, IKBKB, LPIN1, GAL, SMG1, CD44, MCM3AP, B4GALT5, ASAP1, HPCAL1, SAFB, JUN, TRIM2, FLOT1, PBX1, CARD8, MAP4K3, MET, CCNE2, MGAT4A, VEZF1, KLHL2, INPP5F, TPR, KDELR1, SSBP1, PGM1, SLK, PAPOLA, SAMHD1, COPA, RPL37A, RPH3AL, PTPN11, EMP1, STOM, ANK3, MTMR9, KIF14, USP1, MSH6, HTATSF1, RPP38, MAP2K1, GFPT2, TGFB1I1, ARFRP1, SMTN, MARF1, CHRNE, SCML1, CDCA4, IL17RC, PEX26, CHST6, UBQLN2, SYPL1, HOXB6, PML, NFIB, ATP7B, FBXO3, SBF1, CCPG1, MEF2C, ACSL3, POLDIP2, ZNF3, ANAPC5, SMARCD2, TGOLN2, DHX9, PRP4K, TNFSF4, LRBA, OSBPL3, TNS1, EXOC5, TSPAN4, TMEM259, ARHGAP22, SAR1A, ETNK1, MFN2, NEK1, RCOR1, THBD, CREBZF, PSMD12, FOXM1, UBR4, CRELD1, SSBP3, RGS2, PCDHGC3, FPGT, KLF9, MDC1, HSPH1, NCOA3, UPF2, SCAMP1, LPXN, TPK1, OSBPL11, LIMD1, WBP11, MMP16, KLF11, CDK16, E2F5, KLHL7, STX16, UPF3A, HIP1, RPL30, KDM5D, RGS17, BHLHE40, BACE2, MAP2K3, MKI67, SF3A1, JUND, SLC19A1, ANAPC10, ASCC3, HSPE1, SMG7, DBNDD2, TTF1, CEBPB, ADK, SERPINB1, GTPBP4, HGS, TEAD4, NTSR1, ZMYND11, PIK3CG, ENPP4, FGFR3, PRSS3, DCBLD2, RAD52, GNS, EDEM3, MTUS1, PCNX4, ST8SIA4, MFHAS1, RHEB, GEM, USP10, CYP26B1, BUB1, LTBP1, RAD50, RRS1, WDHD1, ETV5, CREM, POP1, RANGAP1, TLN1, HEY1, TAF1A, NRGN, DYRK2, BCLAF1, C17orf75, CAVIN1, SMN1, LTBP3, AVL9, MAZ, ZC3HAV1, TMOD3, CIDEA, TRIM16, HIBCH, NDUFB8, SIN3B, SEC23IP, CYP51A1, STXBP1, CDCP1, BNIP3, AHCYL1, RAD54L2, EVL, SLC1A1, PICALM, NLGN1, GRK2, TPRA1, CHERP, RBPMS, RAD51C, SLC35A2, RECQL, MTFR1, PHLDA1, DUT, AKAP13, CDC27, JAG1, SLC25A11, MAPK9, ERLIN2, N4BP2L2, AP1AR, TNKS, OSGEP, EHD1, MMP14, PARVB, TOGARAM1, GALNT12, GGA1, ELP5, EDNRB, WDFY3, PA2G4, TACC1, MERTK, MFAP2, ZC2HC1A, CPNE3, SON, PKNOX1, NPC1, DUSP1, ZEB2, PABPN1, AMD1, RABGGTB, UBE2J1, H1-0, LIG4, ARFIP1, DIDO1, COL4A6, GIGYF2, ARHGAP5, SETD2
Column: pmed.0030002.sd003.xls-Foglio1-Unnamed_1
Caption: by anti-hCMV antibodies downregulated 1,389 genes in endothelial cells and 931 genes in fibroblasts (**Datasets S3**)  Genes Downregulated in Endothelial Cells at 4 and 8 h of Incubation with Anti-hCMV Affinity Purified Antibodies(525 KB XLS)  Click here for additional data file

Genes (643): DIRAS3, DACT1, XAF1, ICAM1, TAGLN, INHBC, ATRX, SLC39A8, CEPT1, LRRN3, CAMKK2, PDPK1, AKAP13, EDNRA, NLRP1, MRPS6, MAP2K3, PTGS2, COL6A1, TK2, RNF126, SNN, AUTS2, IGF2, DARS1, PURA, CTSH, MMP19, RARRES1, GCH1, GSN, GPC3, IL17RC, FGFR3, FSTL3, PTGIS, MSC, NUP58, MAPT, KLF7, POLR2J2, JUNB, ESF1, MAT2A, TAP2, GPRC5A, PLSCR1, IGFBP2, EIF4E, SPRY2, MAX, PDE4DIP, FOXO3, G0S2, CCN2, HGF, SOD3, PXN, CSNK1G2, MAZ, NFKB2, AKR1C1, TPP1, ARMCX3, TRA2A, HS3ST2, ABI3BP, PDGFA, ST6GALNAC4, LIMK1, NAV2, CXCL10, HLA-A, NFATC4, NKTR, ECM2, CDC42BPA, SLC19A2, ZEB1, PPIF, CTSS, EGFL6, H4C3, NPRL3, TAC1, SLC2A1, BHLHE41, TNFAIP3, NRG1, CRLF1, EIF4G1, COPS8, ISG15, DDX17, ASTN2, SKIL, PTPRO, GAS1, GATA6, EIF5A, CYP7B1, MTAP, MTA1, EEF1D, IFRD1, ZNF281, PDGFRB, PKD1, MLF1, OGN, BET1L, IL7R, PCBP2, UBE2L6, PTHLH, ELN, KLF5, ASNS, TNFAIP2, IFIT2, TCN2, CLCA2, TGFBR3, PPM1A, MAP4, LRP1, RPS15A, GFPT2, NUCKS1, KYNU, DDX21, ANGPTL4, HMGA1, WIZ, SLC7A1, WTAP, AKT2, MEGF6, MICAL2, SLC17A5, CTPS1, GOT1, MAU2, MAPKAPK2, CAPN15, ADAM12, MCM3AP, TNFAIP6, STAT3, NET1, HSF1, PPP5C, VCAM1, MARK2, CDC42, HSPA6, FOXO1, MAFG, SCD, CFB, SLC2A3, MSX1, DDX24, ANK2, PTN, NUCB2, ARHGAP32, GGCT, CLPTM1, KLF13, PGBD5, COL15A1, IFI44L, TUBB, CACNA1C, CHRNA9, MFAP2, TRIB3, MLEC, GALNT2, GLTP, CFHR1, BRD4, TMOD1, DCN, EHD1, EGFR, CIRBP, SSR3, UBN1, EI24, REL, BGN, SLC16A7, HOMER1, B4GALT1, BMAL1, HELLS, SHISAL1, DNAJA1, SLIT3, GAS7, TIMP3, TRIM2, PDGFD, TOB2, YWHAB, PML, DGKI, SOD2, SLC2A14, ADGRA2, CFH, SERPINF1, COL4A1, BBLN, COL4A2, TDO2, CCL20, PMEPA1, CXCL1, MARCKS, ARHGEF2, ABR, HLA-C, EPHB2, PLEC, BNC1, EGR2, EPAS1, UAP1, GUCY1B1, PTMA, CDKN2B, PIGA, ANKRD11, NUP62, NINJ1, ALPL, BTN3A3, NR4A3, SCPEP1, SOX9, NUP98, COL7A1, TRIO, NAB2, CILP, MCL1, ERAP1, CD58, ASPN, LMO4, IL11, EPHA3, CCL8, ACSL4, NAGLU, SLC7A8, FKBP15, UPF1, SOCS3, NPC1, PDE4C, LIF, LRP4, YKT6, CSGALNACT2, SERPINE1, MX2, VEGFA, SHC1, NFIL3, NNMT, RAB31, SGK1, TNS1, CXCL3, CXCL14, RELA, P2RX7, SYNE1, IFIT1, CRY1, PRKACA, CNOT3, HSPH1, COL6A2, SPARCL1, NUMA1, MFN2, FCGRT, AP1S1, ODR4, APOC4, RPL38, RPS10, GLI2, TMEM259, RYBP, COL11A1, NOP16, ITGB5, SLC35A2, CSRP2, DYRK2, TRPS1, APOL2, APOL6, RALBP1, PTGER2, PIGB, FRZB, RPL27A, ST3GAL1, COL21A1, ELK1, SFRP1, PSENEN, AREG, HBEGF, ZFPL1, FXYD1, APOE, AGTR1, FOXN3, MKNK2, NAA15, RSAD2, RPS20, BMP1, COL14A1, IRF1, SBF1, WNT2, LARP4B, SGCD, LMCD1, TNFRSF12A, PLXDC1, COL8A1, ITIH5, TDG, FBLN2, NR4A2, TAF6L, IFI35, PNMA1, C6orf62, RAB35, TRNAU1AP, EHD2, CNOT2, IGFBP5, IFIH1, SRRM2, MTDH, BRD2, HSPG2, GSR, CDKN2A, EIF5, RPL37A, PRPS1, ITGA7, ATF3, PTBP1, CREB3L1, RNF24, TSPAN13, TAP1, CSF1, CTSD, BSG, CBLB, SRPRA, MAP2K2, IRF7, ATF5, CCL2, LOXL2, RBMS1, LAMP1, IL15, HOXA7, JUN, SMC5, BPGM, RAB11B, ARHGDIA, RIGI, NEDD9, SPOP, TXNIP, DNAJC3, ADA, MT1G, IDUA, NIBAN1, SPIDR, TRIB1, FZR1, SLC7A5, PCDHGC3, FKBP14, RUNX1, PCSK5, NGF, TNC, ACOX1, BTN3A2, VCAN, ATP6V0E1, IL33, ILF3, ID4, AQP3, CFD, DNAJB5, PIM1, HILPDA, PHF20, LDLR, TNXB, CXCL2, SRSF7, HAS2, TRAM1, DNAJB9, SPHK1, CDC42SE1, ATP1B1, RELB, OXTR, VEGFB, HSPB7, NREP, TRABD, PPP1R10, SOX4, MT1E, USP11, GOLGA2, MT1X, SERP1, CCL5, LRRC17, CXCL8, SNAI1, PXDN, LGALS3BP, CSPG4, NAMPT, MFAP4, KPNA6, ATP10A, C1R, LSS, UGDH, VDR, BHLHE40, ENC1, HIC1, SQOR, BRINP1, CDC14B, RFC5, KMT2A, GADD45B, LAP3, HIVEP1, MLXIP, KCNG1, INO80B, PTGES, RARRES2, C1S, PLEKHA4, COL16A1, HLA-B, FGF2, DPT, TGFB1, PPARD, SEC14L2, SSBP3, NFIX, DICER1, SH3GLB2, CAMK2G, HS3ST3B1, THBS1, CTH, ENPP1, JUND, IGF1R, VASP, FTL, IL6, CEP350, NPAS2, ITGBL1, PFKFB3, MAPRE3, CALR, HOMER3, COL5A1, CHMP1B, COMP, SLC25A28, TPR, MRC2, SBNO2, PTMS, PRRC2C, MT1F, SLCO3A1, LTBP3, CDYL, RPL27, FKBP10, ARHGAP1, FAS, KCNE4, CACNA1G, NR4A1, FN1, MX1, QKI, PANX1, RBM26, SGCG, CXCL6, CREG1, RGS2, MYO1C, NMB, PLD3, CCPG1, CDC42EP4, MMP14, IL32, RUNX1T1, COL5A3, DESI2, EIF5B, HNRNPA0, RTP4, GPR68, MXD4, TXN, NUCB1, SNRPE, IFITM1, BCL3, POLDIP3, RARG, INHBA, SDC4, TGFBI, RBM25, SH3PXD2A, AKR1C2, CDH2, SRSF11, ABCA8, RUFY3, EREG, LDLRAD4, CYP1B1, RRAD, SSPN, MBD4, SULF1, NFATC1, F2RL2, SPAG9, CCND1, ENTPD7, KAZALD1, KCNJ15, ZNF331, IFIT3, IL15RA, IFI6, ID2, EXOC7, NUFIP1, SLC6A9, LY6E, GEM, PAPPA, ZMYM2, HLA-F, OAS1, COL1A1, TSHZ1, ADAMTS2, CCL7, EGR1, FGFR1, LTBP4, BTG2, CHRDL1, IPO7, TCF3, IER3, SKI, ENG, SORBS3, GBP1, EMILIN1, PDLIM4, GOLIM4, PTGDS, DPYSL3, NUTF2, GPC1, CDK10, AKR1C3, GAL, TP53, KLF9, NKX3-1, FKBP8, F3, STAT1, SLC16A3, GTF2H2, DAPK3, SUMO2, PLTP, CXCL5, ZFP36L2, CH25H, OMD, HMOX1, CXCL12, KLF10, PDPN, RUBCNL, ADAM15, ETS2
Column: pmed.0030002.sd002.xls-Foglio1-Unnamed_1
Caption: The engagement of the NAG-2 receptor by anti-hCMV antibodies upregulated 989 transcripts (**Dataset S2**)  Genes Upregulated in Human Fibroblasts at 4 and 8 h of Incubation with Anti-hCMV Affinity Purified Antibodies(380 KB XLS)  Click here for additional data file

Genes (622): PPARG, NUDT21, KIF3C, PRKCH, MYO10, EMP1, BMP2, ADGRL4, MCM5, MED14, SCAMP1, FOSL1, MEF2C, ARFGEF2, USP24, TSPAN12, ATP2B4, NFIB, PRKX, TRIM2, CLIC3, DMPK, RNASEH2A, SNX16, TNFSF18, CXCR4, RAC2, GTSE1, G3BP2, FOXF2, ENTPD1, TEK, ICAM2, EEA1, STXBP6, LYPLA1, HSPA4L, NIPBL, LRP8, CDH5, BCAT1, GABBR2, TFAP2A, ARHGAP29, RNASE1, PGF, QDPR, MAP2K6, AMOTL2, GNS, ZNF185, ARFGEF1, JUP, CKAP2, SMARCA2, TIE1, LTA4H, CUL4B, AURKA, IQGAP1, EIF2B2, SRD5A2, NBEA, RERE, SYT1, TSPAN7, ITSN2, KAT6B, ZBTB18, LPXN, AURKB, HSPB3, ARHGEF15, STS, SPTBN1, NR4A2, JAG2, CLIC4, EHMT2, KPNA5, ENPP4, EFNB2, SLC35F2, CENPF, MET, LPAR6, CDIP1, LMO7, ARHGAP6, CCNB2, EFEMP1, STX6, MGP, ELOVL6, DOCK4, PELI1, BAG2, CDK17, RACGAP1, SLC38A1, ID3, FOXO1, IDE, VAMP8, ITGA5, ADCY7, ADGRF5, NUDT4, PCLAF, DCBLD2, GALNT7, GNA13, CSF2RB, TRAK1, HDAC5, PHTF2, TRAM2, KIF23, FRMD4B, PDE4B, EYA1, CDKN1B, IFI27, STMN1, TRIB3, RUFY2, RAB38, BLTP1, CCND2, KIF15, CDC20, FZD4, KLF4, PLCL1, PNMA2, BTG2, GMFG, RGS4, KITLG, ABCG1, WIF1, PSAT1, NRCAM, MPDZ, BUB1B, EMX2, SOCS2, STARD7, CERK, CALM1, GATA6, RGCC, F11R, RANBP2, N4BP2L2, DBT, CDC25B, MAB21L1, CPD, HOXA10, MGST2, SMAD1, AP1AR, FNBP1, BMP4, NCOA2, MCM2, USP9Y, CD9, PODXL, KLF2, PDLIM5, PTPRF, CCNB1, SH2B3, BMP6, CLEC2B, MACF1, MTSS1, WSB1, ABLIM1, TGFBR2, ARHGAP12, PTPRE, ESM1, SHROOM2, PLCB1, ADI1, INPP4B, CYFIP2, CHRNE, RIPOR2, NRN1, PEG10, SEMA3A, THSD1, PARP4, PLD1, KRT19, HMGA1, ABCG2, LAPTM5, MAOA, CAMK2G, NEDD4L, TCF7L1, KIF11, PTPRB, CHEK1, ARHGEF7, CPT1A, GALNT3, RPS6KA2, DUSP6, HTR2B, AK2, IL6ST, ZWINT, SORL1, KIF13B, PRKACB, MEIS1, SERPINB2, PPL, CORO1C, EMILIN3, NDC80, PLXNA2, STMN2, GNG11, GRK5, TNXB, STK32B, ATF3, SOX18, ADGRG6, PTGER4, ST6GAL1, CCL15, ADAMTS1, ISL1, BMX, KNTC1, SATB2, ITGA6, NOS3, PIK3CB, LRRFIP2, BCAR1, RCBTB1, COLEC12, PBK, DLGAP5, TM6SF1, BBOF1, HOXD1, ZFPM2, PLXNC1, KCNJ2, SEC23A, HTATIP2, PRIM2, CIT, KIT, AKAP12, TLR4, MYBL1, TPR, ARHGDIB, ZIC1, MANEA, FOSB, AXL, PPP2R1B, MMRN1, EGR3, SUOX, GHR, CCNE2, MIDEAS, ANKRD6, PALMD, CACNB3, CKS1B, ARG2, CITED2, DUSP5, SLF2, UNG, MCM7, MCCC1, MMP1, THBD, ELMO1, SOX17, SHCBP1, CLDN5, ANKS1A, NETO2, TOP2A, HOXB7, PLP2, RGL1, ANXA11, TBC1D8, ASPM, SNX2, ADCY9, PLK4, DENND2A, DOCK1, NRP2, RHOB, EZH2, ZEB2, ATP7B, PALS1, MEIS2, PRKAA1, FABP4, SNN, LDB2, HOXA5, GPM6B, SLC1A1, LYN, CCNA2, NOTCH1, PHACTR2, AVL9, MALL, KRT18, GPSM2, PIR, SLC4A7, ALDH1A2, MTCL1, PHLPP1, CDKN3, INSIG2, UNC13B, APC, DOK5, SACS, PTTG1, HIBCH, SYT11, ZFHX4, FLNB, KLF6, ECT2, SMAD3, DDX3X, TCF7L2, NRP1, NT5E, RAPGEF5, PSG5, SCHIP1, PLCB4, ST3GAL6, ADGRG1, ADGRL2, KRT34, GLS, PCM1, BMI1, PROCR, BUB1, PECAM1, PPP1R16B, EHD4, PPP1R3D, TSPAN14, MBNL1, RCOR1, MAD2L1, TFPI, SHTN1, PRKAR2B, PRP4K, DNAJB4, PER1, EZR, COL13A1, RBPMS, ITGA10, NR4A1, C2CD2, ITPKB, CHST15, RAI2, SMC2, MYO18A, ID1, SHOX, PDE2A, LMAN1, YES1, MTUS1, NFYB, RRM2, LAMB1, CHST7, MPHOSPH9, PDE5A, MYT1, CD93, ERMAP, KAT2B, CEMIP, RTN3, CDKN2C, DENND1A, TP53I3, PIK3R3, ITPRID2, IL33R, PRC1, SERPINB1, KLHL3, DAAM2, KIF20A, DYNC1H1, PIK3R1, SMC3, ROCK2, TNFRSF11B, CLEC1A, SEC14L1, EFNA1, ZFP36, KDR, STAU2, B4GALT6, ZDHHC13, HCLS1, LRRFIP1, EMCN, SNTB1, VEZF1, MAF, MARCHF8, PRRX1, DISC1, TMEM131L, SAMSN1, TXNIP, MN1, CEP55, RB1, STK38, TAL1, HHEX, LEPR, SYNC, ROBO4, ERG, TK1, SNCA, EXOC5, WEE1, CRYZ, DYSF, KCTD3, FMO1, CREBZF, PLAU, STXBP1, PRUNE2, ATAD2, PHLDA1, SALL1, GATA3, NPTX2, WASF2, ZEB1, ADIRF, SERPINB9, FABP5, TFEC, ZMAT3, UTRN, NR1D2, CAVIN2, SYNE3, STC1, MLLT11, EDN1, ETS2, VPS26C, GNA14, SKP2, SSX2IP, HLTF, PTGS2, ANGPT2, PPP1R7, GAS1, SPAST, NOVA1, MECOM, CDKN1C, PLPP3, DNAJB6, CLASP2, MCM10, EPB41L3, CHST1, FST, NR2F2, STC2, PAPOLA, ATP6V1A, DAPK1, STAB1, NAB1, UCP2, SPC25, BAZ2B, SUN1, CSGALNACT1, TACC1, SNRK, HIPK3, VASH1, MMP3, PKP4, TM4SF1, TYMS, HMGA2, TJP2, RGS5, SHOX2, MFAP5, ARID1A, RAB29, RASGRP3, PLEKHO2, ARAP3, VAMP4, SVIL, LMOD1, MYO1B, NUSAP1, MKI67, TPX2, SPRY4, BIRC5, EPHA2, KIF4A, ULK2, CDC42EP3, AGTPBP1, CENPA, REV3L, AHNAK2, PKIG, PKIA, ANXA3, VCL, MMP10, ST7, LPIN1, TACC3, ITGA4, HOXA9, TOX, TFDP1, MFNG, TBC1D4, MBNL2, DIAPH2, CALCRL, TAF9B, LMO2, TPD52, MAPRE2, EWSR1, CCDC6, MERTK, ZNF22, ST7L, CELF2, JAG1, ADAM10, CDCA8, MCAM, ZNF302, DACH1, LYVE1, FLI1, FOXM1, MEOX2, RAPGEF6, HMMR, TACC2, ARNT2, JADE3, NSD2, ADH1B, ARIH1, MTMR4, ADORA2B, TTK, TRPC6, MLLT10, TBX5, NNT, CARD8, TNFSF4, ATXN7, NEK2, DHCR24, TRPC1, NYNRIN, LSS, KDM3B, VWF, DEPP1, TNFSF10, FKBP1B
Column: pmed.0030002.sd004.xls-Foglio1-Unnamed_1
Caption: downregulated 1,389 genes in endothelial cells and 931 genes in fibroblasts (Datasets S3 and **S4**)  Genes Downregulated in Human Fibroblasts at 4 and 8 h of Incubation with Anti-hCMV Affinity Purified Antibodies(371 KB XLS)  Click here for additional data file

Genes (407): CEMIP, ANKS1A, ITGA4, TAF9B, DISC1, PCLAF, ATF3, ST6GAL1, DNAJB4, ZEB2, ROCK2, NFYB, HSPA4L, FMO1, GATA3, MMP3, VASH1, EZH2, CLIC4, NYNRIN, MN1, SCHIP1, SMAD3, LYPLA1, G3BP2, DCBLD2, MCM2, BTG2, HTATIP2, ARFGEF1, CCNE2, KIF3C, HIBCH, CEP55, LAPTM5, AVL9, CCNB2, BIRC5, PER1, EIF2B2, FNBP1, MARCHF8, DOK5, CERK, GTSE1, SYT11, NT5E, GNA13, KLF4, ANKRD6, STX6, ELOVL6, AHNAK2, ADI1, LRP8, CAMK2G, PPP1R7, CCDC6, TFDP1, USP9Y, CHST7, TTK, ADAM10, CENPF, NR4A2, GRK5, GNG11, UCP2, AURKB, DNAJB6, CALM1, MCM10, MKI67, CDIP1, PKP4, SOCS2, PRKAA1, KIF4A, TOP2A, RIPOR2, SUN1, SH2B3, LRRFIP2, CLIC3, BBOF1, SMC2, KDM3B, PARP4, STK32B, MCCC1, NPTX2, PHTF2, TACC2, ADCY7, GMFG, RANBP2, MYO1B, MAPRE2, FLNB, CIT, RB1, RCBTB1, CCND2, RNASEH2A, SYNC, CRYZ, ADCY9, SNX2, RUFY2, ATAD2, ATP2B4, RBBP6, CKAP2, WEE1, ZEB1, RRM2, LTA4H, TLR4, STS, TRPC6, CHEK1, FOXF2, HIPK3, TPD52, CDK17, PDLIM5, MACF1, IDE, NUDT4, TRAM2, MLLT10, GALNT7, NFIB, DACH1, MFAP5, SEC14L1, MBNL1, SMARCA2, MAOA, MYT1, CCNA2, PEG10, SALL1, SEMA3A, KNTC1, TSPAN7, ARAP3, NEDD4L, DHCR24, RPS6KA2, ARHGAP6, ENTPD1, TMEM131L, FOSL1, SHCBP1, PPP2R1B, TYMS, MPDZ, MAD2L1, DLGAP5, FST, VAMP4, ETS2, SYT1, NUSAP1, EPB41L3, ADAMTS1, SERPINB2, EXOC5, KRT34, PRUNE2, SKP2, GLS, ATXN7, RAC2, ANXA11, MYO10, PTGS2, MANEA, SERPINB9, BMI1, SHOX, DOCK1, RERE, TFPI, FABP5, CDC42EP3, SPC25, GALNT3, APC, AURKA, CDKN2C, RGCC, KCNJ2, KIF15, KIF13B, IQGAP1, NAB1, CYFIP2, AKAP12, SRD5A2, HLTF, VPS26C, BMP2, NBEA, ANXA3, KCTD3, TRAK1, MTMR4, PTPRF, STK38, LPXN, WIF1, RAI2, CD47, ADGRG1, C2CD2, SNTB1, ABCG1, CELF2, SEC23A, PHLPP1, TBC1D4, NR4A1, SPRY4, NETO2, JADE3, PLK4, PLP2, PRIM2, SPTBN1, ABLIM1, KAT2B, RCOR1, PAPOLA, DUSP5, CUL4B, CPT1A, LMAN1, STC1, BUB1, NIPBL, ID3, ULK2, PELI1, CREBZF, SAMSN1, SCAMP1, SERPINB1, TJP2, EEA1, BLTP1, DENND1A, RBPMS, PPL, MYO18A, ARID1A, TK1, ZBTB18, ISL1, ARIH1, CKS1B, KRT19, LEPR, CITED2, VCL, SATB2, ATP7B, YES1, BUB1B, KIF11, RACGAP1, PALS1, MCM7, PRC1, KLF2, SACS, DMPK, PSG5, TCF7L1, ITGA10, STXBP1, AGTPBP1, CORO1C, TPX2, HSPB3, MLLT11, UNG, ELMO1, AK2, ITSN2, HMMR, TNFRSF11B, KIF20A, CCNB1, GPSM2, CLASP2, GHR, QDPR, HMGA1, MPHOSPH9, INPP4B, FOXM1, TRPC1, ID1, TRIM2, PKIG, SHROOM2, SLC35F2, NSD2, LSS, EMP1, COLEC12, PHACTR2, DENND2A, PRRX1, ZIC1, HDAC5, ZWINT, ADIRF, USP24, KIF23, PCM1, MET, ECT2, UNC13B, STMN2, RAB38, TACC3, ARHGEF7, MYBL1, RHOB, EHD4, CDKN1C, PLXNC1, EZR, BCAR1, ITPRID2, KLF6, GPM6B, TPR, HOXD1, ITGA5, SNX16, PLCB1, PTTG1, PLCB4, PIK3CB, ZDHHC13, SSX2IP, KAT6B, CHRNE, PBK, CDCA8, EGR3, ASPM, LMO7, ARFGEF2, LYN, SLC4A7, MTSS1, HMGA2, PRP4K, ADORA2B, NDC80, CDKN3, DDX3X, NUDT21, FOSB, MED14, SNN, LMOD1, B4GALT6, ARNT2, NEK2, STMN1, DYNC1H1, TNXB, STAB1, AXL, STAU2, CPD, PHLDA1, COL13A1, F11R, CHST15, MEIS2, NNT, RTN3, PPARG, NR1D2, CENPA, CACNB3, TP53I3, DIAPH2, NRP1, ZFP36, ST7, CDC20, SORL1, BAG2, LRRFIP1, ARHGAP29, EHMT2, TACC1, STXBP6, FKBP1B
Column: pmed.0030002.sd004.xls-Foglio1-Unnamed_6

Paper: PMC1298939 (part 1 of 2)
